Paper: PMC12118864 (part 8 of 10)
Source: Rummagene, which extracts columns of genes from supplementary tables. Genes are given as human symbols even where the study used another organism, and not in the table's order.

Column: pone.0314125.s001.xlsx-Z_officinale-α-terpineol
Genes (100): PSEN2, SLC6A2, CHRM4, PLA2G1B, EGFR, ADRA2C, OPRK1, ESR2, TYMS, BRD2, BRD4, SCD, FABP3, RORA, HMOX1, OPRD1, PTPN11, SPHK1, BRD3, ACP1, AR, NR3C2, PGR, CYP51A1, NR1I3, LRRK2, PARP1, ICMT, CHRM2, HSD11B1, TRPV3, TNNC1, EIF2AK1, PDE4D, HMGCR, NR1H3, STK3, SPHK2, MAPK1, LSS, PTPRF, TOP1, CYP17A1, FFAR1, FABP5, MTNR1A, NPC1L1, DHCR7, PTPN2, CES2, CA4, RORC, ADRA1A, SHBG, LTB4R, STK26, CD81, NR3C1, PPARA, CYP19A1, AKR1B10, LTA4H, CYP2C19, SQLE, PTPN6, TRPM8, OPRM1, MTNR1B, LIPA, SLC6A3, ATP12A, CYP11B2, PTAFR, AKR1C3, SIGMAR1, KCNA5, SLC6A4, FABP4, CYP11B1, ESR1, FABP1, FNTA, CA1, JAK1, G6PD, DRD2, ACHE, HTR2C, SCN9A, NR1H2, SCN5A, EPHX2, PTPN1, SREBF2, BCHE, PPARD, PTGS1, CA2, JAK2, PTGS2

Column: pone.0314125.s001.xlsx-Z_officinale-Linalool
Genes (100): CLK4, CA2, IMPDH2, PRKDC, TNNC1, CA4, PTK2B, IDO1, DHODH, CCNE2, CES1, TRPV3, PRKCA, GSK3B, ADORA3, TRPV1, TNKS2, BRD4, TYK2, P2RX7, SLC6A3, MTNR1A, HRH4, ABCC9, ADRA2C, PER2, ADORA2A, LIPA, TYMS, AKR1B1, PGR, CYP19A1, MAPK8, CHRM4, SCN5A, EPHA4, HRH3, UTS2R, EGFR, EPHX1, PIM1, PTGS2, LRRK2, SCN9A, HCRTR1, AKR1C3, NR3C2, KCNE1, PREP, CHRM3, STK3, JAK2, EIF2AK1, CASR, CA1, PRKCZ, OPRK1, CHRM5, CHEK1, PTK2, JAK1, BRD3, ADORA2B, TSPO, CHRM2, BRD2, HCRTR2, PSEN2, PRKCD, STK26, OPRD1, PDE10A, PIM3, JAK3, PARP1, MAPK1, PTAFR, OPRM1, MDM2, ALOX5, HMOX1, HSD17B2, ACP3, KDR, MAPK14, SQLE, AR, ADORA1, CCNB3, DRD2, ADRA1A, MTNR1B, PYGL, PRKCG, NR3C1, SIGMAR1, TRPM8, LTA4H, KCNA5, KCNH2

Column: pone.0314125.s001.xlsx-Z_officinale-α-humulene; pone.0314125.s001.xlsx-Peppermint-α-humulene
Genes (99): PTGS1, ADRB3, ALDH1A1, VDR, KCNH2, EBP, PTPN1, PGGT1B, HMGCR, CYP17A1, ADRB1, CYP2C9, CSNK1D, BRD4, MAPK9, SHBG, MAPK14, TSPO, NPC1L1, MTNR1A, OPRM1, METAP2, ADORA3, KIF11, ADRA2A, ESR2, HSD11B1, KCNA5, AR, GABRA5, MGLL, PABPC1, SRD5A1, SQLE, ESR1, PARP1, PPARD, HTR2A, POLA1, BRD2, HRH2, MDM2, TACR1, S1PR1, TTL, HTR2C, NR3C2, RORC, ADORA2A, GPBAR1, CHRM5, RAP1A, HTR2B, CHRM4, CYP3A4, NLRP3, PTAFR, EPHX2, CTSK, PDE10A, IMPDH2, HCRTR1, PREP, LSS, CYP2D6, POLB, GSK3B, MAPK10, SREBF2, BRD3, ADRA1A, ALOX5, NR1H3, DNTT, DRD1, ICMT, CES2, SLC6A2, CTSL, MAOB, MTNR1B, HCRTR2, HTR6, OPRD1, DRD3, TBXA2R, NR1H2, CYP19A1, HIF1A, DRD4, MMP9, ADRA1D, EPHX1, CTSB, CYP1A2, ADRA2B, PPARA, SLC6A3, CHRM3

Column: pone.0314125.s001.xlsx-Z_officinale-Geraniol
Genes (99): PRKCG, DRD2, TRPV3, MAP3K5, AKR1C3, CA1, BACE1, EGFR, EPHA4, MAP2K1, CYP11B2, CHRNA3, CDK5R1, PRKCB, CNR1, RASGRP1, CHRM5, CYP17A1, PRKCE, CYP2C9, SCN9A, GSK3B, MAP3K14, KCNH2, PYGL, CHRM4, HMOX1, CHRM3, JAK1, CCNB3, JAK2, TRPV1, APP, OPRM1, PRKCQ, CHRM1, F2RL3, JAK3, PGR, FDFT1, FAAH, POLA1, KCNA3, CDK8, GABRB3, NPY5R, SRD5A2, UGT2B7, CYP11B1, PARP1, TYK2, MAPK3, NR3C2, PRKCH, ADORA3, TBXAS1, MPO, CDK1, EPHX2, EPHX1, PTGS1, CCR5, HMGCR, TGFBR1, CYP51A1, ADA, CHEK1, SQLE, HSD17B2, PRKCA, NR3C1, CA4, EDNRA, SLC18A3, THRB, KCNMA1, SLC6A3, CA6, PER2, PRMT3, HSD11B2, HSD17B3, PIM3, IL6ST, PRKCD, IDO1, SERPINA6, CA5A, SIGMAR1, PIM1, HSD11B1, MTNR1A, AR, SRD5A1, SCN5A, MAPK14, PTGS2, CA2, AOC3

Column: pone.0314125.s001.xlsx-Z_officinale-Cuparene_1
Genes (98): TYR, CYP19A1, MIF, SLC18A2, SIGMAR1, AR, KIF11, SRD5A2, SLC6A4, FDFT1, HDAC1, CHRM2, PTK2, RARA, CXCL8, CNR2, POLB, AHR, HRH1, PLG, S1PR3, CNR1, PTGER2, ALK, ADRA2B, PTGS1, NR1H3, KDR, MAOA, UGT2B7, FAAH, ADRB3, KCNH2, PGR, MAOB, RARB, ALOX12, CHRM1, ADRA2C, SLC5A2, SLC6A2, ESR1, CXCR3, SHBG, HSD11B1, SLC22A6, ESR2, DRD2, HTR6, SLC13A5, LTB4R, TTR, DUSP3, CES2, S1PR1, PTGER1, NR1H2, PTGER3, PTGFR, ALOX5AP, HTR2B, HSD17B3, ALOX5, SLC6A3, CHRM3, GPR55, KDM1A, S1PR2, TAAR1, THRA, ADRA2A, GPR18, CES1, FYN, ALOX15, TRPV1, S1PR4, IDO1, HAO1, PTGS2, SRC, HTR2A, ACACB, THRB, OPRL1, ADORA3, HMGCR, TYMS, CDC25A, CYP1A2, TACR2, ENPP2, ACHE, IGF1R, SPHK2, HTR2C, SHH, S1PR5

Column: pone.0314125.s001.xlsx-Z_officinale-Pinocarvone; pone.0314125.s001.xlsx-Peppermint-Pinocarvone
Genes (97): BRD9, SRD5A1, CYP19A1, FABP5, CNR1, CHRM2, NR3C2, CA4, NR1H3, GSK3B, RORC, NR1I2, METAP1, CES2, TOP2A, TRPV1, POLB, ACHE, PPARA, CCR5, TYMS, FABP3, AKR1B10, CHRM1, CTSL, LRRK2, NR1I3, HSD11B1, PTGS1, KAT2B, PTPN1, CES1, NPC1L1, SIGMAR1, FABP1, MPO, SIRT2, HSD11B2, PTPN11, SHBG, ADH1C, MGLL, IMPDH2, EPHX1, CTSB, DRD2, NR3C1, PTGS2, PTPN6, ADORA3, CA2, ADH1B, TRPA1, DRD4, PRKCH, FABP4, CA1, SLC5A7, SRD5A2, CDC25C, GLI2, GLI1, TPO, CTSD, CHRM3, CDC25A, MAOB, MAPK3, PTPN2, HSD17B3, PLK1, PDE4D, FAAH, CYP17A1, TERT, PREP, PPARD, CTSK, ADH1A, SCD, PARP1, BACE1, HTR7, ALOX5, SERPINA6, PTGES, CHRNA7, PGR, CHRM5, AR, CHRM4, NR1H4, CYP11B2, ADH4, BCHE, NQO2, PPARG

Column: pone.0314125.s001.xlsx-Z_officinale-α-Cadinol
Genes (100): FNTA, FABP3, CES2, RORA, GRM5, PTGER2, TOP1, SQLE, PREP, PPARD, SLC6A2, NPY5R, ACP1, TERT, BCHE, G6PD, PTGS2, SHBG, EIF2AK1, ABHD6, SREBF2, HMGCR, CYP19A1, PER2, LSS, SLC6A4, IL6ST, NPC1L1, PLA2G1B, PTPRF, PTPN11, NR3C1, SLC18A3, SLC10A2, CYP2C19, FABP5, NR1H3, HSD11B1, PRKDC, ATP12A, CHRM2, PTGER1, GLRA1, NR1I3, ESR1, PTPN2, PRKCD, FABP1, HIF1A, ICMT, PTPN1, TOP2A, NR3C2, UGT2B7, PTGS1, PTGES, FAAH, TBXAS1, HSD11B2, POLB, AKR1B10, TRPM8, CDC25B, SRD5A2, JAK3, VDR, CD81, PPARA, PDE4D, KCNH2, ACHE, CDK8, SPHK2, FFAR1, NR1H2, PABPC1, SPHK1, JAK1, AR, DHCR7, PSEN2, C5AR1, PTPN6, OXTR, LTB4R, CYP51A1, RORC, CHRM3, CYP17A1, PGR, SCD, IDO1, JAK2, FABP4, RASGRP3, NOS2, ESR2, SERPINA6, SLC6A3, CCR1

Column: pone.0314125.s001.xlsx-Z_officinale-Isopulegol
Genes (100): SLC6A4, CYP51A1, ESR1, OPRM1, INSR, SHH, ADRA1A, JAK2, CYP19A1, LRRK2, PRKDC, TNKS2, NR3C1, PIM2, CA4, SREBF2, EIF2AK1, TYMS, ESR2, CHRM1, ACHE, PDE10A, LIPA, TRPV3, IGF1R, NR1I3, SCN5A, PARP1, CTSK, HSD11B1, HMOX1, ICMT, ADORA2B, PTGS2, DRD2, HTR2C, CDK2, OPRD1, MTNR1B, CHRM2, KCNA5, TNNC1, STK26, JAK3, TTK, BCHE, PTPN1, NQO2, MAPK8, CYP11B2, EGFR, AR, FGFR1, MAOA, ADRA2C, DHODH, CTSS, MTNR1A, CHRM4, LTA4H, CYP11B1, PIM1, AKR1B10, MAPK1, CA2, AKR1C3, PSEN2, ABCC9, KCNE1, SIGMAR1, BRD4, HSD17B2, PTGS1, ERBB2, GPBAR1, EPHX2, CLK4, AOC3, NPC1L1, SCN9A, KDR, ACP3, BRD3, NR1H3, STK3, CYP2C19, PTAFR, TRPM8, SLC6A2, CHRM3, SAE1, RPS6KA5, TYK2, CA1, OPRK1, UTS2R, UGT2B7, BRD2, PABPC1, JAK1

Column: pone.0314125.s001.xlsx-Z_officinale-Ferruginol
Genes (100): GCK, HTR1B, NR1H3, FNTA, GABBR2, RXRG, TRPV1, CHRM2, HRH4, ALK, HSD17B2, OPRK1, ALOX12, NR1H2, KDR, MC4R, HTR6, PRKCD, GPBAR1, ACHE, CNR2, FYN, CETP, ESR2, TYMS, POLB, SIGMAR1, NR1I3, EP300, RXRA, TNNC1, ALOX5, ADCY10, PARP1, MAP2, ADRA2C, KCNMA1, NOS1, OPRD1, ADRA2B, HNF4A, SRC, GABRA1, NOS3, CNR1, ALOX15, TTR, ESR1, QRFPR, NR3C1, SLC6A4, ASAH1, BRS3, HCRTR2, POLA1, GPR55, SAE1, ADRB3, CHRM1, OPRM1, IGF1R, CRHR1, SIRT2, TACR2, SLC6A9, STS, SLC22A2, PRKCQ, CHRM3, HTR1A, ADRA2A, LTB4R, GPR18, GPER1, RIPK1, KAT2B, CYP24A1, RARB, ADORA3, PIM2, AR, TYR, PGR, SHBG, UQCRB, HRH1, P2RY1, ESRRA, PTGS2, HSD17B1, CYP19A1, CPT1A, SLC6A2, ESRRB, HDAC6, HTR2B, SCN2A, SLC6A3, CDK2, SCN5A

Column: pone.0314125.s001.xlsx-Z_officinale-Linalyl_Acetate
Genes (94): PLA2G6, ADORA3, HRH3, PDGFRA, ADORA1, CCR8, CES1, CA2, BCHE, HRH4, GABRA2, HSP90AB1, PTAFR, DHFR, PPARG, FKBP1A, IDO1, JAK2, CTSH, CHRM2, GRM2, CCR5, TNKS2, ADORA2B, JAK3, GRM5, PDE5A, GABRA1, ELANE, ADRA2A, CTSK, NOD1, THRB, EGFR, LRRK2, P2RY1, CYP11B2, EPHX2, ADRA2B, GABRA5, IDH1, PDE10A, GPR55, HTR6, EPHX1, PLA2G7, HSD17B3, SLC6A4, FLT3, F2, LIPE, PIK3CD, KDR, CYP11B1, TSPO, KCNN4, ALDH2, PIK3CA, GABRB3, ALOX15, ADORA2A, NISCH, PTGS1, CTRB1, CHRM5, EGLN3, TRPA1, ADRA2C, CXCR2, HMOX1, CTSL, PSMB1, CHRM4, PIK3CB, METAP1, ADRA1A, CCR1, CTSS, PIM1, C1R, CHRM1, CHRNA4, ADRA1D, TAAR1, CTSB, CHRM3, TGFBR1, PIK3CG, KCNK2, GABRA3, CRHR1, AURKA, BRD4, P2RX7

Column: pone.0314125.s001.xlsx-Z_officinale-Camphre
Genes (99): BRD9, AKR1B10, CES1, SIGMAR1, NQO2, CYP2A6, P2RX7, CYP11B2, GSK3B, FABP2, POLB, LRRK2, MGLL, MTNR1A, NR1H4, SHBG, HSD17B3, ACHE, MTNR1B, PPARD, CA1, NPC1L1, CYP11B1, SRD5A2, PARP1, PTGFR, CDC45, CES2, CTSL, FFAR1, DRD2, CA4, GPBAR1, KAT2B, UGT2B7, FABP3, CHRM2, NR1I3, ACE, DRD4, PPARA, CHRM4, SIRT2, PAOX, HSD11B2, CHRM5, GABRA2, TBXAS1, PARP10, SERPINA6, IMPDH2, IDO1, FABP5, AR, FABP4, CYP19A1, CHRM1, GLI1, ADH4, CHRM3, MPO, GRM4, EPHX2, FLT3, SRD5A1, ADH1C, GABRB3, HTR7, VDR, G6PD, SLC6A2, CTSB, TYK2, CTRC, SLC6A3, HSD11B1, KCNK2, GLI2, PGGT1B, NOS2, CDC25A, HMOX1, FAAH, PDE7A, KCNA5, GABBR1, CTSK, PTGER2, ADH1A, PRSS1, SLC22A6, MAOB, ADRA2C, ADH1B, EPHX1, TYMS, CA2, CHRNA3, SLC5A7

Column: pone.0314125.s001.xlsx-Z_officinale-Italicene; pone.0314125.s001.xlsx-Peppermint-Italicene
Genes (86): RORA, NR3C1, ACHE, SRD5A1, G6PD, NR3C2, PTGS2, SLC6A4, ADORA3, BACE1, RORC, BCHE, PREP, TERT, CDC25A, FABP3, PTGER2, TRPA1, NOS2, ESR2, PGR, CES1, PPARG, FABP4, PTGS1, CHRM2, PRKCH, SIGMAR1, CCR5, PTPN6, RBP4, HSD11B2, PTPN2, PTGES, ACP1, FABP1, TRPV1, PTGIR, FFAR1, DHCR7, POLB, HMGCR, UGT2B7, SREBF2, HSD17B3, FABP5, NR1H2, LSS, CYP19A1, CD81, SLC6A3, CTSD, FAAH, SLC6A2, PPARD, SRD5A2, SQLE, PDE4D, MAPK3, PTGER1, CYP51A1, ALOX5, HSD11B1, CXCR3, PTPRF, CYP17A1, NR1I3, MAOB, CNR1, NR1H3, PPARA, CES2, ESR1, PLA2G1B, NPC1L1, SERPINA6, CNR2, SHBG, CDC25B, AR, CYP2C19, TOP1, PTPN1, SCD, AKR1B10, NR1I2

Column: pone.0314125.s001.xlsx-Z_officinale-E-Isocitral
Genes (99): HDAC6, CHRNA4, PSEN2, CHRM3, MMP13, CA1, NOS2, CHRM1, SLC5A7, CA9, DRD4, MGLL, JAK1, HLCS, HDAC1, SLC6A3, FABP3, HMOX1, CA2, AR, ABCG2, HSD11B1, FAAH, ACE, TPO, TYMP, SELE, MMP1, HSPA1A, PTGS2, SRD5A1, ADH7, CHRM2, PTPN1, PTPRF, ALOX5, TTR, PTPN2, TERT, HTR2C, SIGMAR1, CNR2, P2RX7, SIRT2, MTNR1B, IMPDH2, ALOX15, PTK2B, TRPA1, NOTUM, SLC6A2, ADH4, SLC6A4, GSR, NR3C1, IDO1, MAOA, EPHX2, EPHX1, JAK2, MAOB, MCL1, MTNR1A, ICAM1, CYP17A1, GABRB3, ALDH1A1, TGM2, CCND1, IKBKB, CHRM5, PARP2, PARP1, TYMS, NR4A1, CA14, CYP2A6, PGR, PSMB5, GRM5, ADH1B, CTSB, SRD5A2, ADH1C, PTPRC, MPO, CTSK, CA3, DRD2, CA12, CTSL, ALOX12, CYP2C19, CHRM4, CA7, NQO2, ADH1A, TDO2, CDC25B

Column: pone.0314125.s001.xlsx-Z_officinale-Estragole
Genes (98): HSD17B3, LTA4H, CA13, CHRNA4, MMP8, QPCT, CTSL, PRKCA, JAK3, MGLL, ABAT, GRM5, BRPF1, TGM2, NAT1, FLT3, MPO, SLC6A4, CCNE1, KDR, HMOX1, NOS2, PDE9A, USP13, GABRB3, GSR, EPHX1, CA2, PARP10, JAK2, SIRT2, TNKS, NOS1, NAMPT, MAOB, IGF1R, MALT1, USP10, TNKS2, TYK2, CDC7, CA3, AR, CA7, ADH1A, NOS3, ACHE, CALM1, JAK1, ACE, KAT2B, CTSK, HTT, ADH1B, PDGFRA, NQO1, MMP1, CCND3, CYP11B2, NUDT1, ESR1, CCNE2, ALOX12, BRD9, CA5B, TERT, PARP1, LIPE, ALOX5, ALDH5A1, GRM4, SRD5A1, CHEK1, LRRK2, ADH1C, PDE5A, P2RX7, CCNB3, ALOX15, AURKA, CREBBP, TPO, ESRRG, MMP13, RGS4, XPO1, PRKDC, PDE7A, KCNK2, BCHE, CYP11B1, GRM2, MET, HPGDS, HDAC8, CYP2A6, MST1R, TYMS

Column: pone.0314125.s001.xlsx-Z_officinale-Terpinyl_acetatec
Genes (97): CTSH, CCR1, ICAM1, PRSS1, CA2, CYP19A1, NR1I2, CTRB1, ADORA2A, VCAM1, MAPK14, CTSK, ADRA1A, QPCT, KCNK2, TLR8, TAS2R31, P2RX7, ALDH3A1, MET, FNTA, CTSB, AR, HSD17B3, EPHX1, ABCG2, ADRA2B, HRH3, GABRB3, SLC6A3, TRPA1, FLT3, NLRP3, PDE10A, SERPINA6, GABRA2, TGFBR1, CYP2A6, CCR5, LSS, CYP11B1, XPO1, ADRA1D, EPAS1, HRH4, F2, ATP12A, SQLE, CTSL, FAAH, PLA2G2A, ELANE, HTT, ALDH2, TAAR1, CHRNA4, ADRA2A, IDO1, TBXAS1, CYP11B2, PTGS2, CREBBP, TBXA2R, CYP2C19, GRM5, CA1, CYP17A1, PRKDC, PTPN1, HMGCR, AKR1C1, ABCC1, HSD11B1, HSD11B2, PDE7A, PTGES, PTPN2, PIK3CD, SHBG, HSD17B2, CTRC, CCR8, SELE, TNKS2, ADRA2C, MGLL, AKR1C2, CES2, CEL, GRM4, GPR55, EGFR, CNR1, PLA2G6, LIPE, HIF1A, HSP90AB1

Column: pone.0314125.s001.xlsx-Peppermint-Menthol
Genes (98): TRPM8, AR, TTK, IDO1, SERPINA6, NR3C2, CYP11B2, NQO2, PPARD, SHH, CNR1, NR1H4, DRD2, NR1H3, UTS2R, MAPK1, OPRM1, AKR1B10, OPRD1, CTSS, G6PD, ESR1, CHRM4, GABBR1, P2RX7, BRD3, MTNR1B, CA4, BRD4, SCN5A, ICMT, STK26, ADRA1A, STK3, OPRK1, CDC25B, EGFR, ALOX5, MTNR1A, HIF1A, LIPA, PGR, PPARA, NPC1L1, HSD17B3, HMOX1, AKR1C3, HTR2C, PTGS2, FABP3, CYP17A1, SLC18A3, CYP19A1, FABP2, UGT2B7, BACE1, TRPV3, CTSK, HSD11B1, JAK2, DHODH, GPBAR1, KCNA5, MAPK8, BRD2, HSD17B2, DPP4, CA2, LTA4H, FABP4, EIF2AK1, CDC25A, ADRA2C, NR1I3, FABP5, ADORA2B, SPHK1, TNKS2, EPHX2, TBXAS1, PTAFR, PABPC1, TRPV1, TYMS, SCN9A, POLA1, CA1, LRRK2, FFAR1, CYP11B1, ESR2, SIGMAR1, PARP1, SLC6A3, JAK1, SHBG, PRKDC, NR3C1

Column: pone.0314125.s001.xlsx-Peppermint-Menthone
Genes (97): NPC1L1, GABRA2, MTNR1A, DRD4, SHBG, MAOA, CHRM4, FABP3, CYP17A1, MGLL, CTSV, P2RX7, CTSC, UGT2B7, HRH3, ADH1B, CHRM1, CA5A, GABRA5, TYMS, GABBR1, EPHX1, CES1, SLC6A4, MAP2K1, HTR7, AR, G6PD, TBXAS1, ACHE, TNKS2, CHRM3, CHRNB4, SIRT2, SLC6A2, CTSK, PABPC1, MAOB, CTSS, EPHX2, GLI1, MPO, BRD9, SIGMAR1, SRD5A2, SLC6A3, FABP2, PAOX, PPARD, NR1I3, CTRC, GABRB3, PARP10, NQO2, IDO1, CTSL, FABP5, VDR, SRD5A1, CTSF, GABRA6, ADH1C, CA4, NOS2, LRRK2, HMOX1, POLB, PARP1, CA1, PPARA, MTNR1B, HSD11B1, SERPINA6, AKR1B10, PDE7A, CTSH, GABRA1, CTSB, PRSS1, KAT2B, CA2, FFAR1, ACE, CYP19A1, PIN1, GPBAR1, CES2, CHRM2, KCNK2, ADH1A, FABP4, CHRM5, KCNA5, NR1H4, GLI2, HSD17B3, GRM4

Column: pone.0314125.s001.xlsx-Peppermint-Menthofuran
Genes (30): MTNR1B, HTR2C, SLC6A2, HTR2A, PTPN1, CHRM3, TBXAS1, DRD4, ABCB1, MTNR1A, CYP19A1, EPHX2, SIGMAR1, CHRM4, MPO, DRD2, PIK3CA, CA12, CHRM2, PIK3CG, RXRA, STS, SLC6A3, SLC6A4, NOS2, CHRM5, SLC5A7, CHRM1, CA7, AR

Column: pone.0314125.s001.xlsx-Peppermint-Isomenthone
Genes (96): FABP5, IMPDH2, CA5A, CHRM2, VDR, EPHX1, CTSH, DRD4, ADH1C, TBXAS1, SLC6A3, P2RX7, SRD5A1, FABP3, NR1I3, NOS2, KCNA5, MGLL, PARP1, CTSL, MAOA, GRM4, PABPC1, HMOX1, GLI1, TYMS, KAT2B, MAP2K1, MPO, SIGMAR1, CYP19A1, CTSS, CA2, PIN1, NQO2, IDO1, GABBR1, CTSB, PAOX, CHRNB4, MTNR1B, G6PD, CTSV, ACE, HTR7, SLC6A2, ACHE, CTSC, CA4, ADH1A, GABRA5, AKR1B10, CHRM5, HSD17B3, UGT2B7, NR1H4, EPHX2, SIRT2, POLB, SERPINA6, BRD9, ADH1B, FABP4, GPBAR1, FABP2, GABRB3, CHRM3, NPC1L1, HRH4, TNKS2, GABRA1, HRH3, GLI2, LRRK2, CES1, HSD11B1, CTSK, KCNK2, MTNR1A, SHBG, CES2, PARP10, CHRM4, PPARD, CTSF, AR, SLC6A4, PDE7A, SRD5A2, CYP17A1, PPARA, FFAR1, GABRA6, CHRM1, MAOB, CA1

Column: pone.0314125.s001.xlsx-Peppermint-Pulegone
Genes (99): CNR2, TRPV1, NR3C1, TRPA1, PPARG, FABP1, NR1I2, CYP17A1, ESR1, CTSK, EPHX1, CD81, CTSD, MAOB, CNR1, MPO, PLA2G1B, PTPRF, CCR5, MTNR1B, NR1H4, ESR2, METAP1, SAE1, TERT, SCD, SRD5A2, SLC6A3, P2RX7, CYP51A1, PTPN11, CHRNA4, PPARA, LTB4R, HSD11B1, SHBG, HSD11B2, RORA, ADORA3, PTGS1, TBXAS1, GABRA5, SRD5A1, PTPN2, MAPK3, PARP1, HTR7, AKR1B10, RORC, SIGMAR1, CTSL, CDC25A, ADH1A, FABP3, PTPN1, TOP1, FDFT1, EPHX2, DRD2, NR3C2, BACE1, NR1I3, MTNR1A, NR1H3, ACP1, PTGES, ATP12A, FAAH, PPARD, ACE, FABP5, HSD17B3, PTGS2, PGR, GSK3B, DRD4, ADH1C, FABP4, PDE4D, CYP19A1, PRKCH, CES1, NPC1L1, FFAR1, BRD9, PTPN6, G6PD, POLB, ALOX5, CES2, UGT2B7, HMGCR, AR, BCHE, CTSB, CDC25B, TYMS, SERPINA6, CHRM1

Column: pone.0314125.s001.xlsx-Peppermint--Pinene
Genes (100): ESR2, RORB, CNR1, HTR2B, CYP51A1, CCR5, PPARD, POLB, TOP1, CDC25A, ADORA1, CD81, CES1, SREBF2, NR3C1, RARB, SPHK1, PDE4D, FAAH, ALOX5, PTGER1, FABP1, CHRM2, CTSD, SLC6A3, FABP3, PTPN1, CYP17A1, ACHE, SLC6A4, UGT2B7, SCD, PREP, NR3C2, PTPRF, BCHE, AKR1B10, SRD5A1, NR1H3, ACP1, PGR, CES2, HMGCR, TRPV1, NR1I3, NPC1L1, FABP4, PTPN6, SPHK2, NR1I2, PRKCH, HSD17B3, SLC5A7, HSD11B2, LSS, PTPN11, MAPK14, FFAR1, HSD11B1, MAPK3, RORA, RBP4, SLC6A2, ESR1, NOS2, SQLE, TRPA1, AR, G6PD, PLA2G4A, PTGS1, RXRB, RXRA, FNTA, CNR2, MAPK1, BACE1, PLA2G1B, FABP5, PTPN2, ADORA2A, PTGES, CYP2C19, RARA, PPARA, RARG, ADORA3, RXRG, CYP19A1, SIGMAR1, SERPINA6, ADRA2B, SHBG, PTGER2, CDC25B, PPARG, NR1H2, TERT, RORC, SRD5A2

Column: pone.0314125.s001.xlsx-Peppermint-Sabinene
Genes (23): NR1I3, POLB, ACHE, CHRM2, AR, CYP19A1, SHBG, NR1H3, PTGES, SLC6A2, SLC5A7, PPARA, PTPN1, NR1H4, PTGS1, AKR1B10, SAE1, UGT2B7, CNR2, ESR1, HSD11B1, SLC6A4, CYP2C19

Column: pone.0314125.s001.xlsx-Peppermint-3-Octanol
Genes (97): HMOX1, NR1H3, NR1I3, JAK1, TRPV1, CDK1, ADRA2C, TRPM8, CA1, AOC3, MTNR1A, HSD11B1, FABP5, SHBG, CYP2C9, CHRM1, SIGMAR1, ESR2, EGFR, IDO1, CHRM2, EIF2AK1, CYP11B1, UTS2R, ADORA3, KCNH2, CNR1, OPRD1, UGT2B7, JAK2, KCNE1, CYP2C19, SPHK1, PGR, CHRM4, GPBAR1, SLC6A4, CHRM5, OPRK1, PER2, SHH, ESR1, NR1H4, AR, ACP3, LIPA, SLC6A3, DRD2, FABP3, TRPV3, MAP3K14, FABP2, TYK2, PYGL, CYP11B2, CHRM3, PIM1, NR3C1, NR3C2, TYMS, CDC25A, PTAFR, ADRA1A, GSK3B, FFAR1, STK3, PTGS2, HMGCR, SCN5A, AKR1C3, MAPK3, CYP17A1, F2RL3, CA2, CA4, OPRM1, LRRK2, FABP4, STK26, HSD17B2, PRKCA, EPHA4, MAPK1, CYP19A1, SCN9A, NPC1L1, PRKCG, PARP1, PRKCD, CDC25B, JAK3, CHEK1, DPP4, KCNA5, EPHX2, PIM3, ABCC9

Column: pone.0314125.s001.xlsx-Peppermint-cis-Sabinene_hydrate
Genes (97): ALOX5, SCN5A, OPRK1, PIM3, FABP2, PTK2, PRKDC, CYP11B2, HSD17B3, SCN9A, FABP3, LRRK2, FABP5, STK26, ESR2, BCHE, SERPINA6, UGT2B7, ICMT, NR3C1, CYP17A1, ADRA2C, MAPK1, NR3C2, CLK4, OPRM1, HSD17B2, PARP1, HMOX1, NR4A1, PPARD, G6PD, CHRM3, CYP11B1, TYK2, CDC25A, CHRM1, HSD11B1, MDM2, POLA1, DRD2, SPHK1, PGR, STK3, CHRM4, PPARA, PIM1, IDO1, CA1, TYMS, CYP19A1, ADRA1A, AR, NPC1L1, GABBR1, LIPA, TRPV3, MTNR1A, NQO2, VDR, NR1I3, CA2, PTAFR, KDR, CA4, CDC25B, BRD3, MTNR1B, AKR1B10, TNNC1, FFAR1, JAK3, JAK2, OPRD1, HTR2C, ESR1, LTA4H, NR1H3, SLC6A3, BRD2, JAK1, SHH, SHBG, PABPC1, CYP51A1, KCNA5, FABP4, EIF2AK1, NR1H4, TRPM8, EGFR, GPBAR1, EPHA4, TRPV1, BRD4, SLC18A3, PTGS2

Column: pone.0314125.s001.xlsx-Peppermint-Linalool
Genes (97): CHRM4, PYGL, OPRK1, CHRM3, MTNR1A, CES1, ADRA1A, PRKDC, PRKCG, MTNR1B, IMPDH2, PGR, PIM3, CA2, ACP3, PIM1, HCRTR2, EPHX1, TRPV3, OPRM1, CHRM2, HRH4, IDO1, MAPK8, UTS2R, KCNH2, DRD2, TYK2, MDM2, PARP1, TSPO, PRKCA, TRPM8, MAPK14, TYMS, CCNB3, HSD17B2, SQLE, PTK2B, BRD2, ADORA1, CLK4, CA1, SCN5A, TNKS2, JAK3, JAK1, P2RX7, KDR, ADORA3, EGFR, ADRA2C, SLC6A3, PDE10A, CHRM5, HCRTR1, CYP19A1, SCN9A, DHODH, LIPA, CA4, EPHA4, BRD4, KCNE1, PREP, LRRK2, CHEK1, PTGS2, NR3C2, HRH3, CASR, PRKCD, PTAFR, STK26, GSK3B, PRKCZ, OPRD1, NR3C1, AKR1B1, ADORA2B, MAPK1, LTA4H, STK3, PER2, KCNA5, BRD3, ADORA2A, JAK2, SIGMAR1, AR, PTK2, AKR1C3, EIF2AK1, TRPV1, ALOX5, HMOX1, ABCC9

Column: pone.0314125.s001.xlsx-Peppermint-iso-Pulegol; pone.0314125.s001.xlsx-Peppermint-Isopulegol
Genes (95): CHRM2, KCNA5, CTSK, JAK2, BCHE, PIM1, MAPK1, NR1H3, DHODH, PTGS2, JAK1, CYP51A1, LIPA, ADRA1A, OPRK1, IGF1R, ADORA2B, HMOX1, PDE10A, BRD2, HTR2C, OPRM1, CYP2C19, MAOA, AKR1B10, CYP11B1, TRPM8, TNKS2, SCN5A, ICMT, DRD2, NR1I3, RPS6KA5, MAPK8, OPRD1, TRPV3, SCN9A, MTNR1B, CHRM4, PABPC1, FGFR1, UGT2B7, EIF2AK1, LRRK2, ESR2, AKR1C3, INSR, ABCC9, STK26, EGFR, SHH, PTAFR, SREBF2, NPC1L1, TTK, GPBAR1, CLK4, NR3C1, UTS2R, CYP19A1, CA2, ESR1, PTGS1, NQO2, ADRA2C, HSD11B1, AR, TYMS, PARP1, SLC6A2, ACHE, CTSS, STK3, CHRM1, BRD4, ACP3, EPHX2, CA4, JAK3, PRKDC, MTNR1A, CHRM3, PTPN1, SIGMAR1, PIM2, HSD17B2, SLC6A4, ERBB2, TYK2, CA1, BRD3, KDR, LTA4H, AOC3, CYP11B2

Column: pone.0314125.s001.xlsx-Peppermint-Neoisomenthol
Genes (99): NR1I3, CYP17A1, PPARD, EPHX2, CNR2, NTRK1, P2RX7, SLC6A3, GPBAR1, LTA4H, ADRA1A, CA4, FABP5, TTK, SCN9A, DHODH, JAK2, UTS2R, PTAFR, DRD2, BRD2, TNKS2, TRPV3, NR1H3, ALOX5, PREP, FABP3, HTR2C, PARP1, ADORA2B, STK26, HSD11B1, MAPK1, EGFR, PTGS2, LIPA, CYP11B1, EIF2AK1, BRD3, HTR2A, CNR1, OPRK1, NQO2, FABP4, SCN5A, ESR1, NR1H4, CA1, MTNR1A, SPHK1, ESR2, SIGMAR1, DPP4, SERPINA6, HMOX1, HSD17B2, MAPK8, ICMT, CDC25A, FFAR1, LRRK2, ADRA2C, SHBG, UGT2B7, HRH3, BRD4, GABBR1, NPC1L1, TRPM8, BACE1, AKR1B10, PGR, TYMS, OPRD1, ROCK2, CHRM4, CYP11B2, CYP19A1, G6PD, AR, OPRM1, CA2, NR3C2, SLC18A3, TACR1, PPARA, PABPC1, HRH4, JAK1, TBXAS1, IDO1, MTNR1B, FABP2, NR3C1, CDC25B, KCNA5, POLA1, SHH, STK3

Column: pone.0314125.s001.xlsx-Peppermint-neo-Menthol
Genes (98): PRMT3, NR1H3, FABP4, P2RX7, ADORA2B, CA1, EGFR, IDO1, ESR2, MTNR1B, OPRM1, GRIN2B, ESR1, BRD4, NTRK1, PPARA, CDC25B, NR3C2, CYP19A1, SIGMAR1, MTNR1A, CYP11B2, MAPK1, TRPV1, PABPC1, GPBAR1, UTS2R, SLC18A3, LIPA, HTR2A, FFAR1, HRH3, BRD2, ALOX5, HTR2C, TYMS, EIF2AK1, AKR1B10, OPRD1, ADORA2A, NQO2, KCNA5, TRPV3, NR3C1, ROCK2, TRPM8, TACR1, TNKS2, JAK2, PYGL, SHH, AR, NPC1L1, ADRA1A, CA2, CNR1, SPHK1, TBXAS1, CYP11B1, NR1H4, HMOX1, FABP3, TTK, HSD17B2, CYP17A1, LTA4H, PPARD, G6PD, SHBG, PREP, DHODH, HSD11B1, OPRK1, POLA1, FABP5, EPHX2, MAPK8, BRD3, FABP2, ICMT, CDC25A, PGR, HIF1A, BACE1, CA4, DPP4, DRD2, GABBR1, PTGS2, CHRM4, CNR2, PTAFR, UGT2B7, SLC6A3, NR1I3, JAK1, LRRK2, ADRA2C

Column: pone.0314125.s001.xlsx-Peppermint-Menthol_acetate
Genes (96): POLB, PIM1, G6PD, FABP3, AKR1C3, LANCL2, PHF8, CYP19A1, GSTK1, GSK3A, KMO, CA2, IMPDH2, PTPRC, FBP1, CPB1, AKR1C2, PYGM, PPARA, SLC1A2, HRH3, NPC1L1, AMPD2, HSPA1A, CDC45, GRK6, ECE1, PTGER2, FOLH1, GSR, HMGCR, DAO, PPARD, PLA2G2A, GRM6, PSEN2, GABBR1, PDE5A, PDE7A, AKR1B1, GRM3, SLC22A6, PYGL, LTA4H, CDK2, CPA1, CDC25A, HSD11B1, FABP5, TTR, CA1, GSK3B, CCR2, PLK1, HSD11B2, KDM5C, VDR, CHRNA7, HCAR2, SLC6A12, EGFR, HSD17B3, AKR1B10, GRM5, FABP4, SHBG, KDM2A, PIM2, NR1H4, AKR1C4, FFAR1, FABP2, FDFT1, OXER1, UGT2B7, PTPN1, BACE1, PARP1, IDO1, SERPINA6, GPBAR1, IDE, SRC, PTGFR, PARP2, CTNNB1, PTGDR2, PDE9A, GABRA2, GRM2, SLC22A12, HAO2, PLG, ACE, AR, HAO1

Column: pone.0314125.s001.xlsx-Peppermint-Menthyl_acetate
Genes (96): GPBAR1, HCAR2, PDE5A, PARP1, IDE, HRH3, CPB1, PTGER2, NR1H4, PPARA, CHRNA7, GSK3B, CA2, PIM1, BACE1, FDFT1, GRK6, HSD11B2, KMO, HSPA1A, CDC45, SLC6A12, PTGFR, LANCL2, ITGAL, SHBG, KDM2A, FOLH1, AKR1C3, PARP2, AR, IMPDH2, FABP3, AKR1B1, PPARD, ECE1, PTPN1, PDE9A, PDE7A, HAO2, EGFR, SLC22A6, GABBR1, FFAR1, PLA2G2A, GSK3A, SERPINA6, PTPRC, G6PD, TTR, HAO1, UGT2B7, GSTK1, CDK2, IDO1, VDR, POLB, CA1, KDM5C, CPA1, HSD17B3, SLC22A12, LTA4H, FABP5, SLC1A2, AMPD2, CYP19A1, FBP1, SRC, CCR2, PIM2, PYGM, GRM3, GRM6, AKR1C4, HMGCR, CTNNB1, PYGL, FABP4, GSR, HSD11B1, FABP2, AKR1B10, PLG, PSEN2, AKR1C2, PTGDR2, PHF8, NPC1L1, CDC25A, GRM5, OXER1, DAO, PLK1, GRM2, ACE

Column: pone.0314125.s001.xlsx-Peppermint-β-Bourbonene
Genes (11): SHBG, UGT2B7, CXCR3, HTR2A, NR1H3, ACHE, PPARA, HSD11B1, MGLL, CNR2, MAOB

Column: pone.0314125.s001.xlsx-Peppermint-β-Elemene
Genes (17): PTGS1, CNR2, CXCR3, SHBG, PPARA, PTPN1, CYP19A1, HSD11B1, NR1I3, CYP1A2, FADS1, MGLL, MAOB, AHR, NR1H3, HTR2A, UGT2B7

Column: pone.0314125.s001.xlsx-Peppermint-Bicyclogermacrene
Genes (75): RORC, ADORA2A, SCD, RARG, PTGES, FABP1, PTGS1, HSD17B3, CTSD, GLI2, TRPA1, MAOB, NPC1L1, SRD5A2, UGT2B7, PTPN2, CES2, CNR1, PPARG, TOP1, SPHK2, SLC6A2, PPARD, SHBG, PTPN6, PGR, PTPN1, NR1I3, ACHE, TERT, AR, SRD5A1, NR1I2, RARB, GLI1, HMGCR, FABP5, ALOX5, TRPV1, SQLE, CYP2C19, ADORA1, NR1H3, NR3C1, LSS, SREBF2, VDR, PLA2G4A, CYP19A1, FFAR1, RBP4, FABP4, NR3C2, CYP51A1, ESR2, ADORA3, PPARA, SPHK1, PREP, CXCR3, CHRM2, FAAH, CES1, SLC6A4, RORA, CYP17A1, BCHE, FDFT1, SERPINA6, ESR1, RARA, FABP3, CNR2, CCR5, SIGMAR1

Column: pone.0314125.s001.xlsx-Peppermint-Cadinene
Genes (100): BACE1, ADORA3, PREP, FABP5, HSD11B2, ADRA2C, AKR1B10, NR3C1, CYP17A1, CES1, MGLL, TRPA1, NPC1L1, PPARD, LSS, CDC25A, CYP19A1, CES2, TOP2A, ACHE, PTGS1, TNF, PTPN1, ADRA2A, BCHE, PRKCH, CHRM2, TOP1, NR1I3, PDE4D, PPARG, PPARA, CYP2C19, SQLE, CXCR3, NR1I2, NR1H2, ADORA2A, TRPV1, CNR2, PTPRF, FAAH, CDC25B, FABP1, PTPN6, CNR1, SRD5A1, NR3C2, HSD17B3, FABP3, CD81, MAPK3, FFAR1, SCD, AR, PLA2G1B, FABP4, UGT2B7, CYP51A1, PTGS2, PTGES, ESR1, ATP12A, PLA2G4A, HIF1A, MAOB, PTPN11, HSD11B1, ESR2, ALOX5, CCR5, SIGMAR1, SRD5A2, PTPN2, NOS2, TBXAS1, HTR2A, PGR, SLC6A4, TERT, SLC6A3, SPHK1, PIN1, SPHK2, SHBG, RORC, HMGCR, POLB, SERPINA6, ACP1, G6PD, ADORA1, SLC6A2, DHCR7, NR1H3, RORA, CTSD, RBP4, FNTA, SREBF2

Column: pone.0314125.s001.xlsx-Peppermint-Spathulenol
Genes (99): HSD11B1, ABHD6, PTGS1, MAPK14, EPHX2, TRPV1, ALOX5, HSD17B2, NR1H3, KCNA5, MMP13, CYP11B2, KCNA3, UGT2B7, HIF1A, SLC10A2, CYP11B1, GRM5, NPC1L1, STK3, ERBB2, NPY5R, BRD2, PIK3CD, OPRK1, CTSK, PER2, PTK2B, C5AR1, PIM2, CNR1, PGR, CYP19A1, PABPC1, PIK3CB, PRKCQ, P2RX7, MTNR1B, POLB, ESR1, CHRM1, HRH3, NPY2R, PRKDC, OXTR, HSD17B3, PGGT1B, SLC6A3, SLC6A9, JAK2, BRD4, DRD2, PIK3CA, JAK3, SAE1, CHRM3, NQO2, TSPO, CYP51A1, SHBG, CCR9, ATP12A, LRRK2, CYP17A1, TRPV3, MTNR1A, LIPA, SCN5A, SREBF2, AKR1B10, ROCK2, IDO1, ICMT, CLK4, EGFR, SLC6A4, AKR1C3, RHOA, PLA2G7, PARP1, JAK1, AR, SLC18A3, ADRA1A, EIF2AK1, PTGS2, EZH2, ACHE, PIM1, BCHE, CNR2, AVPR1A, OPRD1, BRD3, ESR2, SCN9A, NR4A1, MAPK8, BRS3

Column: pone.0314125.s001.xlsx-Peppermint-Viridiflorol
Genes (99): ESR1, MDM2, PABPC1, PIK3CB, CNR2, SLC10A2, MTNR1A, ADRA1A, G6PD, PRKDC, CA2, GABRA2, PIM2, PARP1, ABHD6, TRPV1, NR4A1, BRD3, CDC25B, ESR2, SHH, HIF1A, GRM5, GPBAR1, CYP11B2, CHRM2, GABBR1, AVPR1A, P2RX7, CA4, MTNR1B, NR1H4, HRH3, OXTR, OPRD1, CYP11B1, PTPN22, HMGCR, PLA2G7, C5AR1, PTGS2, BRS3, TRPV3, EPHX2, PIK3CD, SLC6A3, ALOX5, BRD2, PER2, NR1H3, ACHE, BCHE, NPY5R, AR, TRPM8, CDC25A, SHBG, NR3C2, CLK4, F2RL3, HSD17B2, NPY2R, SCN5A, SLC18A3, GCGR, SCN9A, POLA1, SLC6A4, PGGT1B, MMP13, NR3C1, EZH2, OPRK1, PIM1, VDR, PTGS1, PIK3CA, SLC6A2, ICMT, BRD4, IDO1, LRRK2, CHRM3, EIF2AK1, CNR1, UGT2B7, SIGMAR1, PGR, CA1, NR1I3, NPC1L1, LIPA, CHRM1, NQO2, KCNA5, CYP17A1, PRKCQ, HSD11B1, CYP19A1

Column: pone.0314125.s001.xlsx-Peppermint-Rosmarinic_Acid
Genes (99): THRA, AKR1C3, PPARG, MMP14, CASP6, LCK, FYN, TNF, SCN10A, ENPEP, AMPD2, CASP8, F7, ATIC, NEU2, ERAP2, CA2, CA4, SELL, MMP2, AGTR1, MET, BRAF, APP, CA9, AKR1B10, MMP16, PIM1, PADI3, ALOX12, PADI2, DHFR, SLC5A2, PADI1, MMP9, SELE, CA7, PPARA, MMP1, ITGB1, MMP13, PADI4, ADAMTS4, CASP7, EGFR, ADORA3, VCP, F3, MME, AKR1C2, SELP, AKR1C4, CA12, PTGS1, MMP3, CA6, PTGDR2, SLC6A2, IGFBP5, THRB, CA13, ANPEP, IL2, CASP3, ADK, MAPK8, AKR1B1, CA5B, YARS1, SLC5A1, AMPD3, CA14, MAPK1, NOX4, KDM4C, PYGL, PYGM, MMP8, ERBB2, ALDH2, MMP12, ESR1, CA5A, CA1, TYR, TNNI3K, TYMS, ACE, CASP2, DHODH, CASP1, FOLH1, HCAR2, TTR, IGFBP3, PTPRG, SLC29A1, PPARD, KDM3A

Column: pone.0314125.s001.xlsx-Peppermint-Bornyl_Acetate
Genes (91): TAAR1, CCR5, LIPE, CTRC, KCNN1, CYP2A6, CTSV, DRD4, CYP11B1, TRPM8, MCHR1, MAOB, IDH1, PABPC1, ADRA2B, HRH3, QPCT, CYP19A1, PLA2G6, HMOX1, ACHE, KCNK2, IDO1, CTSC, NOS1, ADRA2C, ELANE, KCNH2, FLT3, PRSS1, TBXAS1, VDR, PTPN1, GSK3B, TYMS, ADH1A, HSD11B1, SLC6A2, HMGCR, LCK, CHRNA4, ADRA2A, SHH, CA2, HRH4, HSD17B3, TNKS2, NR1I2, GRM4, TGFBR1, LRRK2, CTSS, PRKCA, ADRA1B, ALDH1A1, XPO1, CYP11B2, MET, EPHX1, ADRA1D, HTT, CDC25A, CEL, CES1, MPO, F2, TRPA1, ALDH3A1, PRKDC, EGFR, PDE10A, HTR1A, UGT2B7, NUDT1, CTSK, CA1, KCNN3, STAT3, POLA1, NOS3, PTGS1, P2RX7, ADORA2A, CTRB1, KCNN2, ADORA1, ADRA1A, TLR8, MAPK14, ALDH2, GRM5

Column: pone.0314125.s001.xlsx-Peppermint-Methyl_eugenol
Genes (91): PDE9A, PDE11A, CDC7, CYP19A1, MST1R, CYP11B2, HSD17B3, QPCT, PDE7A, TBXAS1, JAK1, PIK3CA, TYK2, JAK3, EPHB3, CYP2A6, TGM2, XPO1, CTSK, CA13, NQO2, CHRM1, CTSH, JAK2, USP10, DRD2, PIK3CB, ADORA2A, RGS4, PDE2A, MKNK1, HTT, PTGS1, MCHR1, CTSC, PARP1, HMOX1, PIK3CD, HPGDS, CYP11B1, GALR3, HMGCR, NOS3, CA2, PABPC1, LRRK2, CTSV, MGLL, ALOX15, AR, GABRA1, HTR2A, CTSS, BRD9, PDE7B, CDK8, TNKS, CHRM2, BRPF1, KDR, CALM1, CTSF, ADORA2B, SRC, GABRA5, CA3, BDKRB2, PDE10A, KAT2B, GRM4, P2RX7, CREBBP, USP13, EP300, GRM2, GRM5, MIF, CHRM3, CYP17A1, CYP3A4, TNKS2, CHRM5, NQO1, NUDT1, JUN, F13A1, ACHE, NOS1, CISD1, PDE5A, PDE3A

Column: pone.0314125.s001.xlsx-Peppermint-Chrysanthenone
Genes (99): FABP1, NQO2, CDC25A, CNR1, GRM4, HTR7, NPC1L1, F2, FABP3, CD81, SIRT2, CYP17A1, RORC, CA2, MTNR1B, ESR2, ADH4, ACE, MAOB, PTGER1, PTPN6, FABP5, CYP51A1, HSD11B2, PDE7A, PTGER4, PLA2G1B, P2RX7, TRPV1, CA1, NR1I3, SLC5A7, SIGMAR1, PPARD, CHRM1, ACP1, FABP4, PTGIR, CHRM5, SRD5A1, SHBG, ADH1B, CA4, PARP10, PTPN1, NR3C2, CHRM3, PTGER2, AKR1B10, CCR5, KAT2B, CYP19A1, ADORA3, CHRM4, ADH1A, NR1I2, MAPK3, HSD11B1, SRD5A2, PTPN2, TOP1, CTRC, PARP1, PTPN11, PPARA, PTGES, SERPINA6, CYP2C19, TYMS, FAAH, PDE4D, BRD9, PRKCH, CHEK1, MPO, ADH1C, LRRK2, PRSS1, SCD, PTGS1, KCNK2, EPHX1, CTSL, TBXAS1, HSD17B3, HMGCR, POLB, EPHX2, KCNA5, CTSK, ESR1, MTNR1A, IMPDH2, HMOX1, TRPA1, CTSB, NR1H3, CTSD, AR

Column: pone.0314125.s001.xlsx-Peppermint-Bornly_Acetate
Genes (92): CA1, DRD4, ALDH1A1, KCNN3, XPO1, CTSS, TNKS2, ALDH2, MCHR1, CEL, PRKDC, NOS1, CTSK, NOS3, UGT2B7, CYP11B1, CTSC, ACHE, SHH, GRM5, PTPN1, KCNK2, CES1, CYP19A1, LRRK2, ADRA1A, CA2, HTT, PLA2G6, TBXAS1, STAT3, POLA1, ADH1A, MET, NR1I2, TAAR1, TLR8, KCNH2, TRPM8, ADORA1, ELANE, PABPC1, HRH4, ADRA1B, CDC25A, CTRB1, MAPK14, EPHX1, NUDT1, ADRA2C, TYMS, HMGCR, SLC6A2, PRSS1, LCK, TRPA1, FLT3, CTRC, HTR1A, MPO, HRH3, HMOX1, CCR5, LIPE, ADRA2A, ADORA2A, ADRA2B, CYP2A6, CHRNA4, EGFR, IDH1, TGFBR1, KCNN1, VDR, KCNN2, P2RX7, ADRA1D, HSD11B1, GSK3B, GABRB3, ALDH3A1, GRM4, HSD17B3, CTSV, PTGS1, IDO1, CYP11B2, PRKCA, F2, PDE10A, QPCT, MAOB

Column: pone.0314125.s001.xlsx-Peppermint--Bisabolol
Genes (98): ADORA1, BCHE, GRM5, EIF2AK1, PTPRF, AVPR1A, HSD11B1, SLC6A4, AR, PPARG, KCNA3, NR3C2, FABP4, CHRM3, ACHE, PDE4D, ESR2, AKR1B10, BRD4, HMGCR, CYP19A1, KCNA5, LIPE, SREBF2, CD81, ATP12A, C5AR1, CCR9, UGT2B7, BRD3, LIPA, RORA, NPY5R, AKR1C3, CHRM2, EPHX2, TRPM8, POLB, PDE10A, NR1I3, EZH2, NPY2R, GCGR, ESR1, ICMT, TTL, FABP5, PTPN2, CYP51A1, CA9, PTGS2, PTAFR, PABPC1, PTPN1, CCR1, CYP17A1, MDM2, BRD2, CA1, RHOA, ACP1, TNK2, PER2, OXTR, SHBG, FABP3, GRM2, G6PD, NR3C1, CA2, PTGS1, SQLE, FNTA, PGR, ABHD6, PTPN11, SLC6A2, CYP2C19, MAPK8, CYP2C9, PPARD, FABP1, CYP3A4, PLA2G1B, CNR1, PTPN6, RORC, PRCP, PGGT1B, NPC1L1, SERPINA6, ADORA2A, NR1H3, PSEN2, SCD, SLC18A3, HIF1A, SLC10A2
